Paper: PMC11206309
Source: Rummagene, which extracts columns of genes from supplementary tables. Genes are given as human symbols even where the study used another organism, and not in the table's order.

Column: pharmaceutics-16-00695.nxml-Table_1-Gene
Genes (8): CXCL8, IL10, MMP1, SERPINE1, IL6, CCL2, TP53, GAPDH
